Source: Rummagene, which extracts columns of genes from supplementary tables. Genes are given as human symbols even where the study used another organism, and not in the table's order.

Genes (12): C6orf47, DIO2, DIO3, EIF3K, GPANK1, KRT1, KRT3, KRT4, KRT5, KRT7, MAB21L3, MSH5
Column: peerj-07-6383-s001.xls-dpdt_max-Unnamed_1; peerj-07-6383-s001.xls-dpdt_min-Unnamed_1; peerj-07-6383-s001.xls-LVDP-Unnamed_1; peerj-07-6383-s001.xls-HR-Unnamed_1; peerj-07-6383-s001.xls-RPP-Unnamed_1
Caption: Raw data of hemodynamic parameters  Click here for additional data file

Paper: PMC6360081
